Paper: PMC6055592
Gene lists read by software from the paper's tables and supplementary files (Rummagene). Names were converted to human gene symbols, whatever the organism studied; row order is not kept.

Column: peerj-06-5308-s001.xls-Supplemental_Table_1-Nearest_gene_s
Caption: most highly correlated SNP present on the array was used as a proxy. See **Table S1**  Parkinson’s risk SNPs and odds ratios  Click here for additional data file
Genes (15): BST1, CCDC62, DDRGK1, GCH1, GPNMB, HLA-DQB1, INPP5F, LRRK2, MAPT, MCCC1, RIT2, SIPA1L2, STK39, TMEM229B, VPS13C
